Gene lists read by software from the paper's tables and supplementary files (Rummagene). Names were converted to human gene symbols, whatever the organism studied; row order is not kept.

Genes (5): ACTB MYOD1 MYOG DMD CKM
Column: JCMM-25-9586-s003.docx-0-Target
Caption: Bio Inc., according to the manufacturer's instructions. Primer information can be found in Table **S2**  Table S2  Click here for additional data file

Paper: PMC8505837
